Paper: PMC13711769
Source: Rummagene, which extracts columns of genes from supplementary tables. Genes are given as human symbols even where the study used another organism, and not in the table's order.

Column: 12967_2026_8725_MOESM1_ESM.docx-2-Table_S3_Focused_qPCR_validation_of_selected_GALNT14-associated_TGF-β_pathway_genes_in_paired_gastric_tissues_stratified_by_GALNT14-rs9679162_genotype
Genes (7): TGIF1, THBS1, GALNT14, SMAD2, ITGB6, SERPINE1, LTBP1
